Paper: PMC7256033
Gene lists read by software from the paper's tables and supplementary files (Rummagene). Names were converted to human gene symbols, whatever the organism studied; row order is not kept.

Column: 18_2019_Article_3389.nxml--HGNC_gene_name
Caption: transmission electron microscopy or the identification of bi-allelic mutations in a known PCD gene [7**2**]  Axonemal genes with mutations causing primary ciliary dyskinesia (PCD) and multiple morphological abnormalities of the sperm flagella (MMAF) and their effect on motile cilia and sperm tailCCNOMCIDASCFAP298 (C21ORF59)CFAP300 (C11orf70)DNAAF1 (LRRC50)DNAAF2 (KTU)DNAAF3DNAAF4 (DYX1C1)DNAAF5 (HEATR2)LRRC6PIH1D3 (DNAAF6)SPAG1ZMYND10 (DNAAF7)CCDC103ARMC4CCDC114CCDC151DNAH11DNAH17DNAH5DNAH9DNAI1DNAI2DNAL1MNS1NME8TTC25DNAH6DNAH1DNAH2CCDC39CCDC40CCDC65 (DRC2)DRC1GAS8DNAJB13RSPH1RSPH3RSPH4ARSPH9WDR66 (CFAP251)STK36HYDINAK7ARMC2CEP135CFAP43CFAP44CFAP69QRICH2GAS2L2LRRC56SPEF2TTC21A
Genes (44): TTC21A DNAH2 RSPH9 CEP135 DRC1 DNAJB13 DNAH11 RSPH4A CCNO ODAD2 DNAAF3 GAS2L2 HYDIN DRC4 DNAL1 AK7 STK36 ODAD4 SPEF2 DNAH9 CFAP69 ARMC2 CCDC40 ODAD1 MCIDAS DNAH1 DNAI2 DNAI1 NME8 DNAH5 DNAAF11 SPAG1 LRRC56 RSPH3 RSPH1 ODAD3 CCDC39 QRICH2 MNS1 DNAAF19 DNAH17 DNAH6 CFAP43 CFAP44
